Gene lists read by software from the paper's tables and supplementary files (Rummagene). Names were converted to human gene symbols, whatever the organism studied; row order is not kept.

Genes (164): AARSD1, ACAP1, ACOX1, ADD2, ADD3, AHNAK, AJUBA, ALMS1, ANKHD1, ANKHD1-EIF4EBP3, ANKRD10, AP1S2, ARHGAP12, ARHGEF11, ARHGEF4, ASH1L, ATF7IP, BPTF, BRD10, BTD, C1QTNF6, C3, CA3, CCDC66, CCSER2, CD58, CDH8, CELF5, CEP128, CEP170, CFAP20DC, CHD2, CHD6, CNST, CNTNAP3, CPAMD8, CRIM1, CRISPLD2, CSNK1G3, CTNND1, CUTA, CUX1, CUX2, DIDO1, DMXL1, EFCAB14, EGLN3, EHBP1, EPB41L5, EXOC7, FAHD1, FAM135A, FAM13A, FILIP1, FLNA, FRY, FUS, FXYD1, GALNT7, GGT1, GHRL, GPCPD1, GPSM2, GTF2H2, GTPBP10, HAS3, IDI1, IP6K2, ITPR3, KANSL1L, KAT7, KATNAL2, KATNBL1, KIFBP, KMT2E, LATS2, LCTL, LIMS3, LMTK1, MBD5, MBNL3, MEAF6, MPHOSPH8, MTCL1, MTX3, MXRA7, MYO1B, MYO9B, NBR1, NFASC, NOS3, NPHP1, NPHP3, NR1D1, NUB1, OPN3, PCDHAC1, PER3, PHF20L1, PHTF2, PKD1, PLEKHA5, PLEKHM1, PPAN-P2RY11, PPHLN1, PRIMPOL, PTPN4, PTPRS, PUF60, RABGAP1L, RAPGEF6, RAPH1, RASA2, RBBP6, RERE, RGS12, RGS6, RSF1, RTN2, SACS, SASH1, SBF2, SCAF4, SCRN3, SEC31A, SENP6, SERINC4, SET, SKP2, SLC16A4, SLC17A5, SLC22A23, SLC38A6, SLC39A6, SLC5A2, SNX25, SRPK2, ST6GALNAC5, STARD4, STON1-GTF2A1L, TCF20, THADA, THAP4, TLE6, TM6SF1, TMEM120B, TMEM39B, TMTC1, TMTC4, TOE1, TPM1, TRIM2, TRIO, TUBA1C, TULP4, UTRN, VEZT, VLDLR, WDR33, ZFAND1, ZNF397, ZNF669, ZNF710, ZNF81
Column: mmc7.xlsx-alt_splice_gene_lists-gene_id
Caption: regulation of the cell cycle is highlighted in Fig. S2m. Genes enriched for glycolysis (**Table S2**)  Table S2GO results for all differentially expressed genes and by up or downregulation by each developmental time point (first 4 tabs). GO was conducted using DAVID from BP (top), CC, MF, and KEGG pathway (bottom) databases. Terms are displayed by database in the order written. See supplemental experimental procedures for term inclusion guidelines. Tabs correspond to all differentially genes and those differentially expressed by developmental stage as extracted from GATE results. For developmental stages upregulated GO results are displayed left and downregulated GO results are displayed right. Additional tabs display GO results for all alternatively spliced genes between any time points and those alternatively spliced from hESC- to-mesoderm time points or from mesoderm time points-to-CMs. All identified alternatively spliced genes between time points are also provided with ranked p-values (t-test and Benjamini corrected)

Genes (63): ACTN1, AFP, ANK2, ANXA7, ARID1B, ATG13, ATIC, ATP5PF, BCL2L2, BICD1, CDK11A, CFC1, CFC1B, CLSTN1, CPAMD8, CRACR2B, CREM, DMD, EIF5B, EPHA1, FAM13A, GCNT2, GCOM1, GLS, GOLGA2, HEG1, HNRNPA2B1, HOXB2, IREB2, KAT6B, LAMP2, LIMS3, LRRC39, LRRC49, LRRFIP1, LRRFIP2, MACROH2A1, MAGI2, MTX3, MYH11, NIPBL, NSD2, PDLIM5, PKP4, PLEC, POLR3A, PPP1R12B, RAPH1, SNED1, SOBP, SOCS7, SORBS3, SPTAN1, SYN1, TAC4, TPM2, TRIM52, TSC22D3, TUBA1C, UBE2D4, VMP1, VPS13C, ZNF710
Column: mmc7.xlsx-alt_splice_gene_lists-gene_id_1

Genes (50): ACIN1, ANXA8, ANXA8L1, ARHGAP6, ATIC, ATP8B3, AUTS2, BMP1, CAPRIN2, CFC1, CXCL12, DHTKD1, DISC1, EPB41L4B, FAM13A, FUS, GABBR1, GCNT2, GCOM1, GMPR, HEG1, HNRNPA2B1, IDS, LRRC39, MICAL2, MIMS2, MYLK, NFATC2, NRDC, PALLD, PKD1, PNKD, PPP1R12B, RGS3, RPRD2, SMG7, SNED1, SPTB, TMEM131, TNNI3K, TNRC18, TNS1, TOP1, TPM1, TSC22D3, TTC28, VMP1, ZC3H3, ZNF710, ZNF880
Column: mmc7.xlsx-alt_splice_gene_lists-gene_id_2

Genes (97): AARSD1, ABHD11, ADCY1, AFG2A, AGAP3, AMD1, ANKHD1, ANKHD1-EIF4EBP3, APLF, ARHGAP12, ARHGAP33, ARRDC2, ASH1L, ATL2, ATOSA, BRD10, CCDC66, CDK20, CEMIP2, CENPE, CEP128, CEP97, CHD9, CHRNA7, CKLF, CPAP, CROCC, CSTF3, DGUOK, DIAPH2, DIAPH3, DIDO1, DNMT3B, DST, FAM124A, FAM135A, FAM13A, FCHSD2, FGFR1OP2, FOXK1, GCNT2, HAS3, HERC4, HLA-F, HLA-G, HS3ST3B1, IDI1, IL17RB, IP6K2, KANSL1L, LARP1B, MBD5, MEF2A, MEGF8, NBR1, NEIL3, NFIC, NR1D1, NSL1, NXPE3, PARD3, PARD6G, PHF20L1, PHF3, PKD1, PLEKHM1, PTPRJ, PUF60, RBBP6, ROR1, RPL28, SACS, SCAF4, SCRN3, SEC23IP, SENP6, SHISA5, SLC4A8, SLC5A2, SMIM7, STXBP5L, TACC2, TNNI3, TOE1, TRIM13, TRIO, TRPM3, UTRN, VEZT, VPS13B, WDR33, WDR59, WDSUB1, ZFAND1, ZNF251, ZNF669, ZNF789
Column: mmc7.xlsx-alt_splice_gene_lists-gene_id_3

Genes (102): AADAT, AARSD1, ACSM3, AIG1, AP1S2, APOBEC3F, ARHGAP12, ARHGAP33, ASH1L, ATF7IP, ATP7B, BBS9, BICDL2, BMPR2, BORA, BPTF, BRD10, CD46, CEP295, CEP97, CHD9, CLN6, CNTLN, CORT, CREB1, CTNND1, DIAPH3, DIDO1, DST, EHBP1, FAM135A, FEZ1, FLT1, GALNT7, GCNT2, GOLT1A, GTPBP10, HAS3, HMG20B, HS3ST3B1, IP6K2, KANSL1L, KIF1B, KRTDAP, KYAT3, MFSD8, MIMS2, MVB12B, MXRA7, MYO3A, NEIL3, NGLY1, NPHP1, NPHP3, NSRP1, NUB1, NUDT6, NXPE3, OPN3, PALM2AKAP2, PARD3, PCF11, PEDS1-UBE2V1, PHF14, PHF20L1, PRORP, RAPGEF6, ROR1, RPS6KA5, RSRC2, SACS, SAMHD1, SCLY, SCRN3, SDCCAG8, SENP5, SENP6, SIGIRR, SLC39A6, SLC5A2, SPRED2, SPTBN1, SRRM2, STAT5A, TAF5L, TMEM120B, TMEM181, TMPRSS9, TOE1, TPD52L2, TPM2, TSEN2, TULP4, USP34, WDFY3, WDR33, WNK1, ZNF215, ZNF227, ZNF789, ZNF81, ZP3
Column: mmc7.xlsx-alt_splice_gene_lists-gene_id_4

Genes (8): CTNNA3, KRABD4, NAV2, NR1D1, PALM2AKAP2, PRKG1, SYN3, SYNE1
Column: mmc7.xlsx-alt_splice_gene_lists-gene_id_5

Genes (19): ALCAM, ANK2, AP1S1, ASXL1, ATXN1, BCL6, CPEB2, GAD1, KCNMA1, LRRN1, NRP1, NRXN3, PDGFRA, PDK2, PLAGL2, SIPA1L2, SMAD3, TIPARP, WNT3
Column: mmc9.xlsx-Sheet1-Unnamed_2
Caption: including MEIS1 and 2 (Fig. 3d), TBX2 (Fig. 5G), GATA3 (Fig. 6c), and BMP4 (**Table S4**)  Table S4Non-coding RNA supplemental table. miRNA and lncRNA associations with expression regulation were investigated further. Using GATEs integrated mRNA binding by miRNA enrichment pipeline (www.targetscan.org http://microrna.sanger.ac.uk/sequences) we identified several potential miRNA regulators of CM differentiation (left). MIR-302B was significantly downregulated over the time series and predicted target genes are included within the table. Annotated lncRNAs by nearest cis coding gene (gencode.v18.long_noncoding_RNAs.gtf.gz) differentially expressed over CM commitment are listed as well as the paired coding genes by time point. For GO, gene lists for each stage-specific cluster (Fig. 3b) were merged to obtain sufficient numbers for GO. GO results for coding genes are displayed far right corresponding to all differentially expressed lncRNAs

Genes (29): A2ML1, ADGRA3, AGAP4, AGTR2, ANKRD20A1, ARFIP1, CLDN10, COL4A6, CSPP1, CUX2, DELE1, EMID1, HSCB, KCNB2, LHX5, LIN7C, LRCH2, NT5DC1, ONECUT1, PARD6G, POTED, RASGRP1, ROPN1B, SLC5A12, SPATA16, TCF20, TMEM154, ZBED1, ZNF681
Column: mmc9.xlsx-Sheet1-Unnamed_5

Genes (59): ADGRA3, ALG14, ARID3B, ART1, BMP4, BMPER, CBLB, CDH11, CDH5, CDK10, CDKN3, CETN1, CFH, CPEB2, CRH, DCC, EGLN1, FAM124A, FRG2C, GAD1, GDF10, GPR65, GRAMD2B, GSDMD, H2AC13, HMCN1, HOOK1, HSF2, IL6, INO80, ITFG1, LRPAP1, MAPKAP1, MEIS2, MLXIP, MSX1, MYCT1, NOB1, PDE6B, POT1, POTED, PPDPF, PPM1J, PRELP, PTPRS, RP9, SAA2, SATB1, SHB, SLITRK6, TCF7L2, TMEM132C, TMEM72, TPBG, UBASH3B, USP16, VPS33B, WDR7, ZMIZ1
Column: mmc9.xlsx-Sheet1-Unnamed_6

Genes (55): ADGRL3, ALG13, ASCC3, BIRC6, CDH11, CEP120, CHRNA7, CHST7, COX5B, CYP24A1, DNAAF4, DPH6, DTHD1, FZD6, GNG8, GPC5, GRHL2, HUS1B, IL1A, IMPG1, IRAK1BP1, IRX3, ITGB8, LRFN5, LRRFIP1, MC4R, MDGA2, MEIS1, MERTK, MUSK, NOCT, NPAP1, NR2F1, NUDT10, OTUD7A, PCF11, PEX13, PKNOX1, PLCZ1, PRPS1L1, PTX3, RGPD4, SEL1L, SLC16A1, SPRED2, SYT4, TMEM254, TRAK1, TSC22D1, USP16, WDR4, WIPF3, XPO7, XRCC6, ZNG1F
Column: mmc9.xlsx-Sheet1-Unnamed_7

Genes (42): ANGEL2, APPBP2, ARHGAP28, ARHGEF37, BUB1B, CDC16, CELF4, CLDN9, COL28A1, CXADR, ECI2, FCGR2A, FSCN2, GABRA5, HMGB2, IER5L, LEPROTL1, LMNTD1, LMNTD2, LOXL1, MAGI2, MED13L, METAP1, MUC20, PEAK1, PRKACG, PSMD11, S100B, SCRG1, SLC25A45, SLC5A9, SPIN4, TBX2, TMEM35A, TULP4, UEVLD, USP14, VPS8, ZIC4, ZNF253, ZNF681, ZNF837
Column: mmc9.xlsx-Sheet1-Unnamed_8

Paper: PMC4776252
